Paper: PMC12110678
Source: Rummagene, which extracts columns of genes from supplementary tables. Genes are given as human symbols even where the study used another organism, and not in the table's order.

Column: diagnostics-15-01211.nxml-Table_2-Group_Statistics
Genes (5): CCS, CRP, GDF15, IL10, IL6
